Paper: PMC4794173
Gene lists read by software from the paper's tables and supplementary files (Rummagene). Names were converted to human gene symbols, whatever the organism studied; row order is not kept.

Column: pone.0151618.s012.docx-0-Transcription_Regulator
Caption: is reported in S7 Table. Noteworthy, Tp53 was predicted inhibited by the IPA analysis (**S8 Table**)  Top IPA predicted transcription regulators after 7-day treatment with 10−9 M BPA in FRTL-5 cells.IPA overlap p-values (Fisher's exact test) are used to assess whether there is a statistically significant overlap between genes in the data set and genes regulated by a specific transcriptional regulator. The IPA z-score predicts the effect of gene expression changes on significantly predicted transcriptional regulators. The activation state of a transcriptional regulator is predicted activated for z-score ≥2 and inhibited for z-score ≤-2.(DOCX)  Click here for additional data file
Genes (12): TP53 XBP1 MYC STAT4 PDX1 FOXO3 NFE2L2 TP73 SMARCA4 ATF4 FOXO1 NRF1
